Gene lists read by software from the paper's tables and supplementary files (Rummagene). Names were converted to human gene symbols, whatever the organism studied; row order is not kept.

Genes (15): KCNK18 KCNK6 KCNK12 KCNK10 KCNK16 KCNK3 KCNK9 KCNK17 KCNK7 KCNK2 KCNK5 KCNK4 KCNK15 KCNK1 KCNK13
Column: 13104_2017_Article_2777.nxml--Unnamed_0
Caption: All K**2**  Association of K2p gene expression and triple negative subtypeRRKCNK1KCNK2KCNK3KCNK4KCNK5KCNK6KCNK7KCNK9KCNK10KCNK12KCNK13KCNK15KCNK16KCNK17KCNK18

Paper: PMC5596847
